Paper: PMC5893531
Source: Rummagene, which extracts columns of genes from supplementary tables. Genes are given as human symbols even where the study used another organism, and not in the table's order.

Column: main.nxml--Symbol
Caption: Thirty potential miR-4284 target genes were predicted (**Table 2**)  Predicted gene targets of hsa-miR-4284 ranked according to the aggregate score generated using the Pictar and MirTarget computational prediction toolsRLIM^UBFD1TRPC4APLMTK2CDK17ADAMTS6ZMYM3ZNRF3NFAT5ZNF292RASGEF1AERC2ZDHHC9UHMK1XPO1TBL1XR1ELP5FIZ1FAM134BLRRC15PHF2BACH2NAV2SH2B1CELF5N4BP2L2AHDC1ARHGAP32HK1TEX2
Genes (29): ADAMTS6 AHDC1 ARHGAP32 BACH2 CDK17 CELF5 ELP5 ERC2 FIZ1 HK1 LMTK2 LRRC15 N4BP2L2 NAV2 NFAT5 PHF2 RASGEF1A RETREG1 SH2B1 TBL1XR1 TEX2 TRPC4AP UBFD1 UHMK1 XPO1 ZDHHC9 ZMYM3 ZNF292 ZNRF3
